Paper: PMC4886867
Source: Rummagene, which extracts columns of genes from supplementary tables. Genes are given as human symbols even where the study used another organism, and not in the table's order.

Column: v1.xml-Table_2-Symbol
Genes (11): CD28, CD24, CD53, CD93, CD38, CD274, CD74, CD68, CD200, CD207, CD34
